Source: Rummagene, which extracts columns of genes from supplementary tables. Genes are given as human symbols even where the study used another organism, and not in the table's order.

Genes (6): IL13 IL5 IL10 IL4 IL2 IL6
Column: bmjopen-2013-003473.nxml--Unnamed_0; bmjopen-2013-003473.nxml--Cytokines
Caption: for BMI and/or waist circumference, age, sex, sedentary lifestyle and family history of T2DM (**table 3**)  Multivariate linear regression of the whole study population with logarithmic insulin sensitivity index as the dependent variable and cytokine level as the exposureβIL-1βIL-2IL-4IL-5IL-6IL-10IL-12 (p70)IL-13IFN-γTNF-α

Paper: PMC3845052
